Paper: PMC5491136
Gene lists read by software from the paper's tables and supplementary files (Rummagene). Names were converted to human gene symbols, whatever the organism studied; row order is not kept.

Column: pone.0180123.s003.xlsx-Lipid_profiles_at_20_and_4C-Growth_phase
Caption: detected in our samples, but no notable differences were observed between the temperatures treatments (**S3 Table**)  Fatty acid membrane profiles of L. monocytogenes at 4°C and 20°C.Values are presented as percentages relative to the total amount of extracted fatty acids.(XLSX)  Click here for additional data file
Genes (6): C2, C3, C4A, C5, CD4, SLC25A5
